Gene lists read by software from the paper's tables and supplementary files (Rummagene). Names were converted to human gene symbols, whatever the organism studied; row order is not kept.

Genes (207): ABCB7, ACLY, ACTB, ACTN4, ACTR2, ACTR3, ACTR3B, AKAP12, ALCAM, ALDH1L1, ALDH6A1, ALDH7A1, AMPH, AP1B1, AP1G1, AP2A1, AP2S1, ARPC2, ASRGL1, ATP1B2, ATP2B4, ATP5F1A, ATP5PB, ATP5PF, ATP6V1B2, ATP6V1C1, ATP6V1E1, ATP6V1G2, AUH, BASP1, BPNT1, CACNA2D1, CALR, CAMK2G, CANX, CAP2, CCT3, CISD1, CKAP5, CLASP2, CLTA, CNKSR2, CPLX1, CSRP1, CTSB, CYB5B, CYC1, DARS1, DLD, DMXL2, DNAH10, DNAJC6, DNM2, DPP6, DSTN, DYNC1H1, ECHS1, EEF1A1, EEF1A2, EEF2, ENDOD1, ENO3, ENPP6, ENSA, ETFA, EZR, FBXO2, GANAB, GFAP, GJA1, GLUD1, GLUL, GNA13, GPD2, GPRIN1, GRM2, GSK3A, HADHA, HAPLN1, HAPLN2, HIBADH, HIBCH, HNRNPA2B1, HPCA, HPCAL1, HSD17B4, HSP90B1, HSPA2, HSPA4L, HSPH1, HTT, IDH3B, IDH3G, KCNA1, KIF5B, LANCL2, LETM1, LRP1, LTA4H, MADD, MAOB, MAP2, MAP2K1, MAP4, MAP6, MAPT, ME3, MTX2, MYL12A, MYO18A, NAPG, NCALD, NCAM1, NCDN, NDUFA10, NDUFA9, NDUFB4, NDUFB5, NDUFB8, NDUFB9, NDUFC2, NEFL, NIPSNAP1, NT5C, OAT, OGDH, OPA1, OR2AG1, PA2G4, PABPC1, PACS1, PACSIN1, PC, PCLO, PCYOX1, PDHA1, PDHB, PEBP1, PGAM1, PGM2L1, PLPBP, PLS3, PLXNA4, PPIA, PPID, PPP1CB, PPP2R1A, PPP3CA, PPP3R1, PRDX1, PRDX5, PRDX6, PRKACB, PRKCG, PSAP, PTPA, PYGB, QDPR, RAB1B, RAB3A, RAB3C, ROCK2, RPL10, RPL5, RPL7, RPN2, RPS27A, RPS8, RTN4, SCAMP1, SDHA, SFXN3, SH3GL1, SH3GL2, SH3GLB2, SLC17A7, SLC25A12, SLC2A3, SPTAN1, SRCIN1, STX1B, SUCLA2, SUCLG1, SV2A, SYNJ1, SYT2, SYT3, TMEM154, TPPP, TPPP3, TRIM2, TUBB, TUBB2A, TUBB2B, TUBB4A, TUBB4B, TUBB6, TWF1, TWF2, UBE2L3, UBE2V2, UQCRC2, UQCRHL, USP9X, VAT1L, VCP, VPS29
Column: 41598_2017_12603_MOESM2_ESM.xlsx-S1_Table-Unnamed_1
Caption: −/− /WT of co-expressed proteins in clusters 3, 4, 6 and 7 (Supplementary Tables **S1**)  Supplementary Dataset 1

Genes (171): ABCB7, ACTB, ACTBL2, ACTN1, ACTN4, ACTR3, ACTR3B, ADD2, ALCAM, AMPH, ANK3, ANKS1B, AP1G1, AP2A2, AP2S1, ARHGAP1, ARPC3, ARPC4, ATP2A2, ATP5MG, ATP5MJ, ATP6V0A1, ATP6V1B2, ATP6V1E1, ATP6V1G2, BDH1, BPHL, BRSK1, BSN, CACNA2D1, CACNG3, CACNG8, CALB1, CAMK1D, CAMK2A, CAMK2B, CAMK2D, CAMK2G, CAMKV, CAP2, CD47, CDS2, CKAP5, CLTA, CLTB, CNKSR2, CORO2B, COTL1, CPLX2, CPNE4, CRACDL, CRYM, CST3, CTNNA2, CTNNB1, CTNND2, CTTN, CYFIP2, DBN1, DCX, DLG4, DMXL2, DOCK4, DPYSL4, DSTN, DYNC1LI1, EEA1, EIF4G3, EPN1, ESD, FLOT1, FLOT2, GLS, GNA11, GNAO1, GPM6A, GPM6B, GPR158, GPRIN1, GRIA2, GRIN2A, GRM5, GSK3A, H4C14, HIP1R, HNRNPA2B1, HPCA, HPCAL1, INA, IPO5, ITPKA, KCNMA1, KRT1, L1CAM, LANCL2, LASP1, LGALSL, LY6H, MADD, MAOB, MAP6, MAPK1, MGLL, MPST, MTCH1, NCALD, NCKAP1, NDUFAF2, NEFL, NPTN, NSFL1C, NT5C, NTM, PAK3, PCK2, PDE2A, PFKP, PHF24, PIP4K2C, PLCH2, PLCL2, PLEC, PPP1R7, PPP1R9B, PPP2R1A, PPP3CA, PRKACB, PRKAR1B, PRKAR2B, PRKCG, PSAP, RAB3C, REEP2, ROCK2, RTN1, RYR2, SARS2, SCAMP5, SCRN1, SEPTIN11, SEPTIN6, SEPTIN9, SGIP1, SH3GL1, SH3GL2, SIRPA, SLC17A7, SLC1A3, SLC25A22, SLC2A3, SPTBN2, SRCIN1, STX1A, SV2B, SYN1, SYN2, SYNGAP1, SYT1, SYT7, TARS1, TBC1D10B, THY1, TMX2, TMX3, UBXN6, USP5, VPS29, WBP2, WDR1, YWHAH, YWHAZ
Column: 41598_2017_12603_MOESM2_ESM.xlsx-S3_Table-Unnamed_2
Caption: −/− /WT of co-expressed proteins in clusters 3, 4, 6 and 7 (Supplementary Tables **S1**)  Supplementary Dataset 1

Genes (191): ACADL, ACAT1, ACLY, ACOT7, ACSBG1, ACSL6, ACTR1A, ADPRH, AHCYL1, AHCYL2, AHSA1, AK4, ALDH1L1, ANXA5, ANXA6, ARHGDIA, ARL3, ASAH1, ASPA, ATP1A1, ATP1A2, ATP1A3, ATP1B1, ATP1B2, ATP1B3, ATP2B3, ATP5MF, ATP5MK, ATP5PD, ATP5PO, BCAP31, BIN1, BTBD17, CA2, CADM4, CCT3, CCT5, CCT7, CD9, CKB, CLDN11, CNP, COPS2, COPS6, CSRP1, CTSB, CYB5B, DARS1, DCTN1, DNM2, DYNC1LI2, ENDOD1, ENPP6, ERMN, ETFA, ETFB, EXOC4, FAAH, FBXO2, G6PD, GABRA1, GAD2, GANAB, GFAP, GLO1, GLTP, GLUD1, GLUL, GNA13, GNAZ, GOT2, GPD1, GPX4, HADHA, HADHB, HAPLN1, HAPLN2, HAPLN4, HBB, HIBADH, HIBCH, HSD17B12, HSD17B4, HSP90AB1, HSP90B1, HSPA4L, HSPA5, IDH3B, IGSF8, JUP, KCNA1, KCNA2, KCNAB2, LAP3, LDHB, LRRC7, LTA4H, MAG, MAOA, MAP1A, MAP4, MAPRE1, MBP, MDH1, ME1, ME3, MOG, MT-CO3, MTOR, MYH9, MYL12A, MYO18A, MYO1D, NCAN, NCLN, NCS1, NDRG1, NDUFA13, NDUFA9, NDUFB4, NDUFB7, NDUFB8, NDUFB9, NDUFS3, NDUFV2, NIPSNAP1, NUCB1, OGDH, PACSIN2, PAM, PCYOX1, PDHA1, PDXK, PIP4K2B, PKM, PLP1, PPA1, PPT1, PRDX1, PRDX3, PRDX5, PSAT1, PSMD12, PTPA, PYGB, PYGM, QDPR, RAB21, RAB33B, RALA, RAP1B, RHOG, RPN1, RPS15, S100A1, S100B, SACM1L, SCAMP3, SDHA, SEMA7A, SEPTIN4, SIRT2, SLC12A2, SLC12A5, SLC16A1, SLC25A5, SLC32A1, SLC6A11, SNCA, SNCG, SORBS1, STRAP, STX1B, SUCLG1, SYNGR3, SYT2, TALDO1, TF, TIMM13, TIMM44, TKT, TLN2, TPD52, TPPP3, TTYH1, TUFM, TWF1, UQCRC2, UQCRFS1, UQCRHL, VCAN
Column: 41598_2017_12603_MOESM2_ESM.xlsx-S4_Table-Unnamed_2
Caption: −/− /WT of co-expressed proteins in clusters 3, 4, 6 and 7 (Supplementary Tables **S1**)  Supplementary Dataset 1

Paper: PMC5622084
